Source: Rummagene, which extracts columns of genes from supplementary tables. Genes are given as human symbols even where the study used another organism, and not in the table's order.

Genes (26): LAMA5 ELF2 ABTB2 HERC1 KCNC1 SPAG9 HERC4 SUCLG2 TANC2 SRGAP3 F13A1 AGPAT5 CELF1 GIMAP2 TMEM187 NLK GRN KAT6B ABCD1 PPP1R13B EZH1 MIB1 SLC12A2 DMTN MRPL39 ITGA8
Column: ijms-18-01977.nxml--Parental_Genes
Caption: genes, many involved in metal ion binding, protein ubiquitination, enzyme activity, and nucleotide binding (**Table 3**)  Parental genes corresponding to differentially expressed circRNAsMIB1KAT6BITGA8EZH1SUCLG2NLKHBACKCNC1F13AHERC1HERC4UBP45ABTB2AGPAT5SPAG9PSTAGIMAP2SLC12A2SRGAP3CELF1MRPL39ELF2ABCD1LAMA5TANC2TMEM187PHYIPGRNDMTNASPP1

Paper: PMC5618626
